Paper: PMC11076852
Source: Rummagene, which extracts columns of genes from supplementary tables. Genes are given as human symbols even where the study used another organism, and not in the table's order.

Column: BLOOD_BLD-2023-023593-mmc1.pdf-7-Antigen
Genes (7): CD4, CD14, CD8A, CXCR5, NCAM1, PTPRC, SELL
